Gene lists read by software from the paper's tables and supplementary files (Rummagene). Names were converted to human gene symbols, whatever the organism studied; row order is not kept.

Genes (22): BIRC2, BIRC3, GCK, HDAC10, HDAC11, HDAC2, HDAC3, HDAC4, HDAC5, HDAC6, HDAC7, HDAC8, HDAC9, HK2, HK3, PRKAA2, PRKAB1, PRKAB2, PRKAG1, PRKAG2, PRKAG3, XIAP
Column: CTS-18-e70214.nxml-TABLE_1-Drug_candidates

Genes (17): ANO1, AVPR2, CASR, CFTR, DIABLO, HDAC1, HK1, KCNN4, MTOR, NFE2L2, PPARA, PPARG, PRKAA1, SIRT1, SLC22A12, SLC5A2, XDH
Column: CTS-18-e70214.nxml-TABLE_1-Gene_names

Genes (12): ACTA2, ANPEP, AQP1, AQP2, CDH1, CDH2, CTNNB1, DPP4, MME, OCLN, SLC12A3, VIM
Column: CTS-18-e70214-s005.xlsx-Figure_1-Gene_name

Genes (23): AAAS, ANPEP, ARVCF, CD44, CYBA, GSS, GYG1, HNRNPH3, KDM1A, LSM8, MAN2B1, MFAP1, MMAA, NFKB1, NFKB2, PC, PGM1, PPP3CA, RPS6KA3, SLC2A1, TBXAS1, XAB2, ZRANB2
Column: CTS-18-e70214-s005.xlsx-Figure_2-Gene_name

Genes (49): A1BG, ACSL1, ATP5F1D, ATP5PO, C2, C5, C8G, CMA1, COL5A1, COL5A2, CPT2, CYCS, CYP4A11, F13A1, FBLN5, FERMT2, FLNA, HAO2, HRG, ITIH4, LGALS3BP, ME2, MLYCD, MMP7, MMUT, MRPL13, MRPL15, MRPL4, MRPL47, MRPS5, MT-CO2, NCAM1, NDUFA10, NDUFB10, NDUFB11, NDUFS1, NDUFS8, NDUFV1, PARVA, PLG, PXN, SELENOP, SERPINH1, SUCLA2, TF, TLN1, UQCRFS1, VWF, WARS2
Column: CTS-18-e70214-s005.xlsx-Figure_3-Gene_name

Genes (20): ABCB1, ABCC2, ABCC4, CYP3A5, SLC15A2, SLC19A3, SLC22A11, SLC22A12, SLC22A2, SLC22A5, SLC22A6, SLC22A7, SLC22A8, SLC29A1, SLC47A1, SLC47A2, SLCO4C1, UGT1A6, UGT1A9, UGT2B7
Column: CTS-18-e70214-s005.xlsx-Figure_4-Gene_name

Genes (19): CASR, DIABLO, HDAC1, HDAC2, HDAC3, HDAC4, HDAC6, HDAC7, HK1, HK2, MTOR, PRKAA1, PRKAA2, PRKAB1, PRKAG1, PRKAG2, SLC22A12, SLC5A2, XIAP
Column: CTS-18-e70214-s005.xlsx-Figure_5-Gene_name

Genes (24): ACSM3, APOA1, AZU1, COQ5, COX6A1, ECHDC2, EFEMP1, GCA, GPT, HBA1, HBB, ITGA3, ITGB4, LAMA1, LTF, MLYCD, MMP7, MPO, MRPL1, PITRM1, RGN, S100A9, TF, UQCRB
Column: CTS-18-e70214-s005.xlsx-Figure_S3-Gene_name

Genes (7): CLDN1, CLDN3, CTNNA1, CTNND1, TJP1, TJP2, TJP3
Column: CTS-18-e70214-s005.xlsx-Figure_S4-Gene_name

Genes (7): CDH11, FGA, FGB, FGG, MMP7, SERPINF1, TNC
Column: CTS-18-e70214-s005.xlsx-Figure_S5-Gene_name

Genes (7): ACE, CDH5, ICAM1, MCAM, PECAM1, VCAM1, VWF
Column: CTS-18-e70214-s005.xlsx-Figure_S6-Gene_name

Genes (7): ATP1A1, CUBN, LRP2, SLC12A1, SLC22A12, SLC2A9, SLC5A2
Column: CTS-18-e70214-s005.xlsx-Figure_S7-Gene_name

Genes (104): AAAS, ACADS, ACAT2, ACO1, ACSL5, ADSL, AK4, AKAP12, AKR1B1, ANPEP, ARFGAP3, ARVCF, BCAT2, BDH1, C6orf47, CBS, CD44, CD63, CDK4, CKB, CRAT, CYB5A, CYBA, DCK, DGKA, DHFR, EPB41, FAT1, FECH, G6PD, GABARAPL2, GCHFR, GLA, GMPPB, GSS, GTF3C3, GYG1, GYS1, H1-5, HNRNPH3, HSPB1, IMPDH1, ITGA3, ITGB5, ITPRID2, KDM1A, LDLR, LGALS1, LPCAT4, LSM8, MAN2B1, MAP1B, MAP4, MAP4K4, MEMO1, MFAP1, MFN2, MMAA, MRPL43, MYO5A, NAMPT, NFKB1, NFKB2, NRBP1, NT5DC2, NUBP1, NUDT4, PC, PGM1, PHKA2, PLXNB1, POLR1A, POU2F1, POU3F3, PPM1H, PPP3CA, PSAT1, PSMG1, PTPN12, RABGGTB, RAP1GDS1, RCOR3, RPS6KA3, S100A4, SEC23IP, SLC2A1, SLC30A1, SNAP29, ST14, SYF2, TBXAS1, TIMM8B, TLN2, TMEM252, TNC, TNPO3, TRIM24, TTC13, TUBB4A, UGT1A6, UQCRB, USP15, XAB2, ZRANB2
Column: CTS-18-e70214-s004.xlsx-DEP_3DCCs-Gene_name

Genes (183): A1BG, ABRACL, ACSL1, ADA, ADH1B, AGPAT3, AGR2, ANG, ANK1, APOA2, APOA4, APP, ARPC5L, ATP1B1, ATP5F1D, ATP5PO, ATRN, BCS1L, BHMT2, BPGM, C1QTNF5, C2, C5, C8G, CA8, CAPS, CARD9, CAVIN3, CCDC186, CCDC47, CD55, CDH1, CDH6, CHDH, CMA1, COG5, COL5A1, COL5A2, COMMD3, CPA1, CPA3, CPT2, CSRP1, CTSH, CYCS, CYP4A11, DAO, DAPK3, DBT, DSP, EHBP1L1, EHD2, EIF3J, EIF4G3, ENPP1, EPB41L1, EPS8L2, EXOC4, F10, F13A1, FABP4, FBLN5, FERMT2, FIBP, FKBP4, FLNA, G6PD, GATB, GMPR, GNAO1, GOT1, GPD2, GRPEL1, GULP1, HAO2, HLA-DMA, HLA-DPB1, HLA-DRB1, HPX, HRG, ITGA6, ITIH4, KIF11, KRT18, KRT19, LAMTOR2, LBP, LGALS3BP, LRP1, LSP1, LSS, LYZ, ME2, MFGE8, MIOX, MLYCD, MMP7, MMUT, MRC1, MRC2, MRPL13, MRPL15, MRPL39, MRPL4, MRPL47, MRPS5, MT-CO2, MT-CO3, MUC1, MVB12A, MYL3, MZB1, NAT1, NCAM1, NDUFA10, NDUFB10, NDUFB11, NDUFS1, NDUFS8, NDUFV1, NFS1, NMRK1, NT5C3A, NUP214, OXSM, PACSIN2, PADI2, PARVA, PDCD6, PIGR, PITPNB, PLG, PLSCR1, PLTP, PPIC, PRORP, PRPH, PRPSAP1, PSMB10, PSPC1, PXN, RAB23, RABEP1, RBP4, RELA, RFTN1, RRAS, S100A9, SAMM50, SELENOP, SERPINA5, SERPINA7, SERPINB9, SERPINH1, SGPL1, SLC25A5, SLC4A2, SLC6A12, SNRPA1, SOD3, STAB1, STAT1, STK26, SUCLA2, TF, TFAM, TH, THBD, THBS3, TINAGL1, TLN1, TMOD1, TMOD2, TOMM40, TOP1, TUBG1, UBTF, UFM1, UQCR10, UQCRFS1, VWF, WARS2, YTHDC1
Column: CTS-18-e70214-s004.xlsx-DEP_Tissues-Gene_name

Genes (290): ABCA3, ABCA8, ABCB1, ABCB10, ABCB6, ABCB7, ABCB8, ABCC1, ABCC2, ABCC3, ABCC4, ABCD1, ABCD3, ABCD4, ABCE1, ABCF1, ABCF2, ABCF3, ADH1B, ADH1C, ADH5, ADH6, ADHFE1, AHR, AKAP9, ALDH1A1, ALDH1A2, ALDH1A3, ALDH1B1, ALDH2, ALDH3A2, ALDH4A1, ALDH5A1, ALDH6A1, ALDH7A1, ALDH8A1, ALDH9A1, ANP32A, AOX1, APOA2, ARID1A, ARID1B, ARSA, ARVCF, ATP7B, BAG1, BAZ1B, BDH2, CALR, CARM1, CAT, CAV1, CBR1, CBR3, CCND1, CDK7, CDK9, CEBPZ, CES1, CES2, CFL1, COL18A1, COMT, COPS2, COPS5, CREBBP, CROT, CRYZ, CTBP1, CTBP2, CYB5A, CYB5R1, CYB5R3, CYP17A1, CYP1B1, CYP20A1, CYP27A1, CYP2S1, CYP3A5, CYP4A11, CYP4F11, CYP4F3, CYP51A1, DAP3, DDX17, DDX20, DDX5, DDX54, DHRS1, DHRS13, DHRS2, DHRS3, DHRS4, DHRS7, DHRS7B, DHRSX, DHX9, DNTTIP2, DPEP1, DPYD, EDF1, ELL, EP300, EPHX1, EPHX2, EXOC6, FAF1, FHL2, FLII, FMO1, FMO3, FMO5, G6PD, GCLC, GCLM, GET3, GPLD1, GPX1, GPX3, GPX4, GSN, GSR, GSS, GSTA2, GSTCD, GSTK1, GSTM1, GSTM2, GSTM3, GSTO1, GSTP1, GSTT1, GSTZ1, HAGH, HDAC1, HDAC2, HDAC3, HDAC4, HIF1AN, HMGB1, HMGB2, HMGCR, HMOX1, HMOX2, HNF4A, HNMT, HSD11B1, HSD17B11, IGF2R, IL6ST, INTS12, MAOA, MAOB, MED12, METAP1, MGST1, MGST3, MPO, MTA1, MTA2, MUC1, NAT1, NCOA2, NCOA5, NCOA7, NCOR1, NCOR2, NEDD4, NFKB1, NFKB2, NFKBIE, NNMT, NONO, NOS3, NQO1, NR2F2, NRBP1, NRBP2, ORM1, ORM2, PA2G4, PARK7, PARP1, PDE3A, PELP1, PGRMC1, PGRMC2, PHB2, PIAS2, PIN1, PKD2, PLG, PON1, PON2, POR, PPP1R9A, PRMT1, PRPF6, PSMB8, PSMC3, PSMC4, PSMC5, PSME3, PTGIS, PUS1, RACK1, RALBP1, RAN, RANBP9, RB1, RBM14, RBM39, RNF14, RPL7, RPL7A, RXRA, RXRB, SAFB, SAFB2, SART3, SERPINA7, SF3A1, SFPQ, SIN3A, SIN3B, SLC13A2, SLC13A3, SLC16A1, SLC22A11, SLC22A12, SLC22A2, SLC22A5, SLC22A6, SLC22A8, SLC27A1, SLC67A1, SLC6A6, SLC7A5, SLC7A8, SLCO4C1, SNW1, SOD1, SOD2, SOD3, SPEN, SPG7, SQSTM1, SRA1, STAT3, SUB1, SULT1A1, SULT1C2, SULT2B1, SUMO1, SUPT6H, SVIL, TAP1, TAP2, TBXAS1, TCF20, TMEM63A, TMF1, TPMT, TRIM24, TRIM28, TRIP10, TRIP11, TRIP12, TRIP13, TRIP4, TRIP6, TRRAP, TSC2, TSG101, TSPO, TTR, TXNRD2, TYMS, UBE2L3, UBE3A, UGT1A6, UGT1A9, UGT2B7, UGT8, UIMC1, UNC45A, WDR77, XRCC5, YWHAH, ZMIZ1
Column: CTS-18-e70214-s003.xlsx-Raw_data-Gene_name; CTS-18-e70214-s003.xlsx-Mean_SD_N-Unnamed_0

Paper: PMC12000233
